Paper: PMC3497304
Source: Rummagene, which extracts columns of genes from supplementary tables. Genes are given as human symbols even where the study used another organism, and not in the table's order.

Column: ijms-13-12925.nxml--Gene
Caption: 28S ribosomal RNA. Primer sequences and cycle parameters are detailed in Tables 3 and **4**  RT-PCR conditionsHAS1HAS2HAS3HYAL1HYAL328S
Genes (5): HAS1, HAS2, HAS3, HYAL1, HYAL3
